Paper: PMC7607710
Source: Rummagene, which extracts columns of genes from supplementary tables. Genes are given as human symbols even where the study used another organism, and not in the table's order.

Column: 12881_2020_1153_MOESM2_ESM.docx-0-Gene_name
Caption: The selection of genes followed the Wilson and Jungner criteria [**2**]  Additional file 2: Table S1. table of disorders tested in the study
Genes (87): GALT, ADA, AGL, TGM1, ACADVL, BCKDHB, MMAB, TMEM67, SLC37A4, GAA, ASPA, PKHD1, IDUA, GBA1, CLN3, AGXT, CAPN3, PPT1, PEX1, MMACHC, TYRP1, LDLR, CFTR, LAMC2, TYR, OCA2, ASL, GJB2, ATM, ABCD1, COL17A1, MMAA, PAH, ARSB, ARSA, G6PC1, BTD, MLC1, IDS, NPC2, PCCA, DHCR7, PCCB, SERPINA1, LAMB3, ATP8B1, TMC1, PANK2, ITGB4, ASS1, HMOX1, GLB1, SLC26A4, GLA, GCDH, HGD, ABCB4, IL2RG, COL7A1, TCIRG1, CYP21A2, F9, ABCC8, SMPD1, CDH23, NPC1, OTC, F8, DBT, ABCA12, GLDC, ATP7B, FAH, GALC, ACAT1, TMPRSS3, BCKDHA, CPT1A, GALNS, FANCC, ALDOB, PMM2, USH1C, CBS, TPP1, ACADM, ABCB11
